Paper: PMC10360982
Source: Rummagene, which extracts columns of genes from supplementary tables. Genes are given as human symbols even where the study used another organism, and not in the table's order.

Column: ZJOM_A_2236427_SM4014.docx-0-Gene
Caption: Supplemental Material  Click here for additional data file
Genes (6): BGLAP, GAPDH, IBSP, IL6, MMP3, PLEKHO1
